Paper: PMC12748558
Source: Rummagene, which extracts columns of genes from supplementary tables. Genes are given as human symbols even where the study used another organism, and not in the table's order.

Column: 41598_2025_29530_MOESM5_ESM.xlsx-Sheet1-Table_S4_Gene_sets_for_M1_and_M2_score_calculation
Genes (21): CCL5, CCR7, CD14, CD40, CD68, CD80, CSF1R, CXCL10, CXCL11, CXCL9, FCGR1A, IDO1, IL1A, IL1B, IL6, IRF1, IRF5, KYNU, MARCO, PTPRC, TNF

Column: 41598_2025_29530_MOESM5_ESM.xlsx-Sheet1-Unnamed_1
Genes (49): ARG1, ARG2, CCL13, CCL17, CCL18, CCL20, CCL22, CCL24, CCL4, CD14, CD163, CD200R1, CD274, CD276, CD68, CLEC7A, CSF1R, CTSA, CTSB, CTSD, EGF, FASLG, FCER2, FN1, IL10, IL1R2, IL1RN, IL4R, IRF4, LYVE1, MARCO, MMP14, MMP19, MMP9, MRC1, MSR1, PDCD1LG2, PTPRC, TGFB1, TGFB2, TGFB3, TNFSF12, TNFSF8, VEGFA, VEGFB, VEGFC, VEGFD, VTCN1, WNT7B
